Paper: PMC11754103
Gene lists read by software from the paper's tables and supplementary files (Rummagene). Names were converted to human gene symbols, whatever the organism studied; row order is not kept.

Column: 41551_2024_1227_MOESM5_ESM.xlsx-Figure_4-Unnamed_0
Genes (10): FANCA, CFTR, COL7A1, CCR5, NCOR2, ALB, B2M, PPP1R12C, GBA1, ACTB
